Gene lists read by software from the paper's tables and supplementary files (Rummagene). Names were converted to human gene symbols, whatever the organism studied; row order is not kept.

Genes (64): ABCB1 ABCC1 ABCG2 AHR AKR1B1 AKR1B10 AKT1 ALOX15 AR ARG1 BACE1 BCHE CA12 CA2 CA9 CBR1 CCR1 CD38 CDK6 CHEK1 CSNK2A1 CXCR2 CYP19A1 DAPK1 ESR1 ESR2 FASN HDAC1 HSP90AA1 HSP90B1 IDH1 KCNH2 KDM1A LDHA MAOA MCL1 MELK MMP12 MMP2 MMP9 MPG MTOR NOS2 NOX4 ODC1 PARP1 PDK1 PGF PIK3CA PLG PRKCB PRKCG PRKCI PTGS2 PTPN1 RELA SRC TNKS TOP1 TRAP1 TYR VCP VEGFA WEE1
Column: jcav15p3675.nxml-Table_1-Gene_Name

Paper: PMC11190769
